Paper: PMC11154398
Gene lists read by software from the paper's tables and supplementary files (Rummagene). Names were converted to human gene symbols, whatever the organism studied; row order is not kept.

Column: pharmaceutics-16-00050.nxml-Table_1-Excipient; pharmaceutics-16-00050.nxml-Table_2-Excipient
Genes (5): XYLT2, SDS, SRGN, PAEP, SDC1
